Paper: PMC4414166
Gene lists read by software from the paper's tables and supplementary files (Rummagene). Names were converted to human gene symbols, whatever the organism studied; row order is not kept.

Column: oncotarget-06-3963-s001.pdf-0-OCT4
Caption: paclitaxel decreased cell proliferation in a dosage dependent manner of MCF-7 and BT549 cells (**Figure S1**)
Genes (6): CDH2, NANOG, ACTB, CDH1, SOX2, CTNNB1
